Paper: PMC6899748
Gene lists read by software from the paper's tables and supplementary files (Rummagene). Names were converted to human gene symbols, whatever the organism studied; row order is not kept.

Column: GLIA-68-60-s002.docx-0-Human_primers_for_RT-qPCR
Caption: 72°C after each cycle. The primers used for the study are listed in Table **S1**  Table S1 The list of human primers and oligonucleotide probe. f ‐ forward, r ‐ reverse; anti‐miR‐132‐3p oligonucleotide probe for in situ hybridization had the following modifications: * ‐ locked nucleic acid (LNA) modification; m ‐ 2‐o‐methyl modification; DIG ‐ digoxygenin label  Click here for additional data file
Genes (15): MMP14 TGFBR2 MMP2 MMP3 IL1B SMAD2 CCL2 LTAP1 TGFB1 PTGS2 TGFBR1 TGFB2 MMP9 IL6 THBS1
